Paper: PMC11369112
Source: Rummagene, which extracts columns of genes from supplementary tables. Genes are given as human symbols even where the study used another organism, and not in the table's order.

Column: 41416_2024_2761_MOESM2_ESM.docx-8-Table_S5_Results_of_differential_gene_analysis_between_RAECs_and_non-RAECs_in_the_Chen_dataset
Genes (283): ADAMTS5, CST3, JAK1, AP2S1, GPX1, TOMM7, ITGA1, CDH13, SVIL, SERTAD1, KANK2, SLC2A3, KLF2, S100A16, BTNL9, ATP5F1E, NNMT, BTG1, FKBP1A, BTG2, PFN1, IL1R1, CLDN5, UACA, NFKBIZ, ZFP36L1, ACTN1, ACTG1, COL4A1, MIDN, RPS26, DOCK6, CCN1, S100A6, CFL1, TGFBR3, CFDP1, ATF3, PLSCR4, RFLNB, CPM, SNRPG, POMP, PIEZO2, KCNE3, SMTN, NR4A1, MCAM, LAMA4, SERPINH1, DYNC2I1, YWHAB, ADRM1, NFKBIA, LEPR, PNRC1, HES1, NID2, HLF, LOXL2, RHOC, GSN, DUSP1, MARCKSL1, ETS1, PSMA7, IRF1, FLT1, PLAUR, TMEM233, IER5, LAMC1, CRIP2, FYN, DNAJB1, AKIP1, TMEM204, PDGFD, TWF2, FOS, TFPI, GABRD, IVNS1ABP, ANGPTL2, COPS8, TM4SF18, COL15A1, COL4A2, BCL6B, ZFP36L2, MAP1B, YBX3, SOCS3, ESM1, CA2, APLNR, HLA-DPB1, GADD45B, FOSB, FOXO3, RBP5, HSPG2, LUZP1, ACTB, TSC22D3, TGFB1, RAB13, S100A11, ABLIM1, STOM, IER3, CLIC1, ARPC2, HMGB1, APEX1, CD63, MT1E, SLIRP, KLHL5, GYPC, MYL6, ZFAND5, CTSC, POLE4, GNG11, HLA-DRA, PSME2, NPR3, TMCC3, AHNAK, ALDOA, CCNL1, MCL1, TMT1A, HEXIM1, SPRED1, CDKN1A, SELP, SERPING1, NTN4, TP53I11, PPIB, PSMA5, LGALS3, MYO1B, FBLN2, CHRM3, FLT4, CSRNP1, NDUFS6, IER2, IDH2, SRGN, TRA2B, PXDN, GPM6A, C1orf54, CRISPLD1, HSP90B1, TIPARP, KCTD12, MACROH2A1, GJA1, C6orf62, LIFR, PLVAP, POSTN, STAT3, HECW2, LMCD1, DEPP1, DDX3X, THY1, ACKR1, ARHGAP18, CCND1, CALR, DGKD, BRD2, CD74, RGCC, CCL23, CYBA, RASGRP3, IL33, CALM1, UBC, PSMA4, SPRY4, PPIA, NDUFAB1, IQGAP2, PDGFB, ARL6IP1, EXOC3L2, YWHAH, CALCRL, PTP4A3, RHOB, PLPP3, LDHB, IGFBP7, EDNRB, PPP1R15A, JAG1, NRP2, GASK1B, TMTC1, INSR, TXNIP, MANF, VWA1, FSCN1, SPARC, EGR1, TDG, H3-3B, NPC2, EIF4EBP1, KDR, AFAP1L1, TSPAN15, VIM, CCN2, PLK3, GLUL, FBLN5, GMFG, NID1, CAVIN2, LAYN, JUN, EDN1, DDI2, MT1M, HTRA1, CLU, CXCL2, TACC1, JUP, ARHGDIB, COL6A2, CCL14, MT1X, LBH, MAFB, NR4A2, YES1, SOX4, KLF4, ZFP36, TIMM13, YME1L1, SNRPB, FRMD8, IFI6, SAT1, INTS6, DENND2B, PDK4, TMEM255B, JUNB, FMO2, SOCS2, PLAT, CEBPD, EIF4A2, RBP1, TIPE1, TAX1BP3, MYL12B, FAM107A, FTH1, TPD52L1, PCDH12, ISG15, CLEC11A, DYSF, TNFRSF4, TIMP1, JUND, RND1, CHST15

Column: 41416_2024_2761_MOESM2_ESM.docx-9-Table_S6_Upregulated_genes_in_endothelial_cells_versus_non-endothelial_cells_in_scRNA-seq_data_from_the_Chen_dataset
Genes (794): CDH5, CHD9, ACE, CLSTN3, RND1, HLA-DPB1, SH2D3C, SOX7, ITGA6, TAGLN2, PTPRG, CDA, ADAMTS1, PLCB1, JMJD1C, RGS16, DYSF, HEG1, RAMP2, SPTAN1, BHLHE40, CXCL12, APOL1, NUCB1, ID1, GPX3, SEC14L1, PLSCR1, PIEZO1, SDCBP, CD59, ERG, DAD1, IFIT3, NFIA, RSF1, AFF1, MSX1, CAPZA2, HLA-B, GFOD2, MLKL, WARS1, KCNN3, ST6GAL1, AP1S2, WWTR1, MYL12B, TIMP2, QSOX1, PPFIBP1, SNX3, TM4SF18, APOLD1, ARGLU1, MAGI1, PTPN12, PTPRM, GADD45B, CMTM8, HLA-DRB1, FOS, PLAT, PLXNA2, HLA-DRA, RAB13, PITPNC1, LHFPL6, CARD16, PLEKHO2, HLA-A, RAC1, LAPTM4B, GSN, EPHX1, SNTB2, RBMS1, UBE2L6, JAM2, FLI1, NSRP1, DNASE1L3, PTPRB, NCOA7, ZEB1, CLEC1A, SOCS3, PODXL, NOVA2, TIAM1, RAPGEF2, FRY, RPS6KA2, SLC44A2, CRIM1, AKAP13, GIMAP4, RBP1, ANGPT2, CCL14, CLIC4, CYTL1, TCN2, CAVIN1, MMP2, AKR1C3, NFIB, JAG1, GGT5, VGLL4, CDC37, RSU1, EHD4, TUBB6, APP, GJA1, SP100, NNMT, ODF2L, IGFBP4, NASP, EPHB4, LAP3, ZFP36L1, SEMA6A, CDH13, CTSC, PSIP1, RHOC, HBEGF, FN1, EXOC3L2, RIN2, IFI27, MEF2A, TSHZ2, TJP1, LCN6, INSR, MYO1C, DUSP1, APLNR, TRIM56, ITPKC, ARHGDIB, TAMALIN, KANK3, PDGFD, BST2, CYB5R3, ID3, ITPRIP, STAT3, COL18A1, EID1, MPZL2, GALNT18, CALCOCO2, FAM110D, EVA1B, KLF9, KLF2, TCF4, RAB5C, FBLN2, OLFM1, IGFBP5, ANXA2, NQO1, TCIM, ROBO4, PNISR, AFAP1L1, RAPGEF4, GPM6A, ZFYVE21, HLA-C, HOXB4, CFAP20, IGFBP3, LEPROT, ACTN4, TNS2, EHD2, NDUFA12, ENPP2, HLA-DQB1, DHRS3, LUZP1, CD99, RGS3, VCAM1, RNF115, HIP1, TMEM204, TMSB10, GNAS, MAP4, DYNC1LI2, ARHGAP29, TPST2, LPCAT4, TTC28, SNRK, CMIP, HLF, MMRN1, IFI44, PREX1, PREX2, LRRC8A, ACTN1, POMP, COX7A1, SERPINB1, FAM241A, TIMP1, ARID5A, PROCR, ARL2, INHBB, DDX21, CDC42EP4, PLAAT3, CAP1, CCDC69, MGP, SEC62, ARPC1B, ADCY4, CASP4, MX1, NOTCH4, CXCL2, A2M, PIK3C2A, SYNE2, NOSTRIN, PTPN14, BTN3A2, MGAT4A, ECE1, EVA1C, ITM2B, PDK4, HMGB1, DLC1, LAMB2, TMTC1, SERPINE1, CD320, CD81, RFLNB, TEK, MEF2C, IFI44L, TINAGL1, CLU, WNK1, PSMB9, GAS6, CX3CL1, TMEM88, LIMCH1, CEP68, THSD7A, ADAMTS9, ADAM15, CPNE2, STAB1, STC2, SYNPO, TNFRSF1A, COL15A1, IL4R, GMFG, FERMT2, CRHBP, HMBOX1, UTRN, CPLX1, GPR4, LGALS3, PTMA, DGKH, FKBP9, PAM, PECAM1, HLA-F, PIAS1, SH3BGRL2, ATP1A1, ARAP3, ARHGAP31, CALM1, CLDN5, APOL3, TCF7L1, IL33, SPARC, ITGB1, PLVAP, DGKZ, ADAMTS6, TSPAN14, PARVB, IPO11, YWHAB, SNAI1, BCAP31, CD151, CCL2, LDHB, TIE1, PRCP, WASF2, CAV2, DYNC2I1, QKI, FAM167B, THY1, PRKCH, RBP5, IL6ST, GPR146, CNRIP1, PLXND1, GASK1B, SLCO2A1, VOPP1, EPAS1, DDX3X, TGFBR3, ADGRL4, FEZ2, LMNA, MYCT1, ARHGAP18, IVNS1ABP, HLA-E, S100A6, SRGN, TUBA1B, AQP1, FKBP5, BNIP2, VWA1, SERPINH1, IRF1, EBF1, BTNL9, CFI, CAVIN2, SPRY1, CAVIN3, ATOH8, FSCN1, CCL23, EFNA1, MALL, ACVRL1, ARRDC2, MECOM, ENG, ZFAND5, ESAM, SOX18, ZBTB16, GIMAP8, SELENOW, ABCB1, LRRC8C, DUSP23, CD55, MGST2, EDNRB, FBLN5, MIDN, YBX3, CLIC2, MACF1, ERAP2, WSB1, DIPK2B, BMPR2, SHROOM4, FAM107A, OSBPL1A, GNAQ, ZNF385D, GOLIM4, MAPK3, FMO2, SPAG9, SHANK3, TMEM109, RDX, PSMB8, PEA15, RAPGEF3, CCDC85B, DEPP1, OAZ2, EDN1, HOXD9, ABL2, B2M, RGCC, GABARAPL2, IFITM1, GBP4, SNCG, SERTAD1, AGRN, ADAMTS4, MAP3K6, ARHGEF15, PLK3, RUNDC3B, TMOD3, AOPEP, PIEZO2, VWF, PALMD, LMO2, VAT1, SEMA3G, TPM4, EPHA4, NUAK1, TGM2, OSMR, PDLIM1, SERINC3, RBP7, DOCK4, HLA-DPA1, ADD1, ASAP2, ITGA10, TMEM47, CYSTM1, NEDD9, CCDC3, TAX1BP3, PRSS23, ITGA8, PINK1, SORBS2, CD93, LRCH1, CSRNP1, KCTD12, CFH, MTUS1, STING1, VIM, ETS1, ADGRF5, PLK2, SELENOM, TMEM233, JAK1, LAPTM4A, SPARCL1, NBDY, MMRN2, IFNGR1, CD79B, RAPGEF5, TMCC3, MBNL2, ELMO1, TFPI, S100A13, CCN1, PDGFB, CD200, DUSP5, SH3BP5, CNKSR3, UGCG, GNG5, CAPNS1, POLE4, PLEKHA1, KLF4, IGFBP7, SULF2, PLLP, ITGA5, TSC22D3, PDCD4, ETS2, ZFP36, MRTFB, FZD4, SOX17, CYYR1, PCDH17, ACKR1, RAI14, KDR, CTNNB1, CA2, TACC1, YPEL2, UBC, NPDC1, SELE, ERICH1, RNF213, GNG11, PICALM, CFLAR, LY96, CTNNA1, PLS3, LAYN, IFI16, CCPG1, NDRG1, SRSF4, LAMB1, BCR, TSPAN7, GPRC5B, TM4SF1, CRK, RASGRP3, FCN3, TMSB4X, DLL1, S100A10, JCAD, GIMAP6, RBMS3, RAMP3, AHNAK, HSPG2, PARP14, BOC, STOM, DLL4, DOCK9, IKBIP, CLEC2B, UACA, CD40, MAP1LC3B, LDHA, FCGRT, PHACTR2, ITGA1, SASH1, SHC1, PNP, RILPL2, TSC22D1, LIMS2, PON2, NOTCH1, SEMA6B, MGST3, PIK3R3, IL3RA, SEPTIN7, SPTBN1, MSN, MGLL, PKIG, GBP1, HRCT1, DUSP6, EMP2, SERPING1, VAMP5, PMP22, ABCG2, IRF9, SULF1, FXYD5, FAM43A, HEY1, ELK3, GARRE1, CALHM2, HTRA1, ENTPD1, LAMA4, MAP4K4, ARHGEF12, PTTG1IP, NRN1, DAB2, HOXD8, COL4A1, GSDMD, FUS, PPP1R10, LAMC1, LY6E, XAF1, EML1, HDAC7, ASAP1, HYAL2, KLHL5, GIMAP1, DNAJC15, ITPRID2, RPGR, IFI6, MPHOSPH8, ID2, PRDM1, MATN2, GSTP1, DDIT4, CARD8, EFNB2, RHOA, CD34, IFITM2, TIPE1, PXN, CLEC3B, NRP1, ATXN3, CASKIN2, ICAM1, MCAM, MORF4L1, IFITM3, RHOJ, TXNIP, CDC42EP3, BTBD3, PHACTR4, COL4A2, HES1, CCDC50, UPP1, NES, CDKN1A, STC1, MEIS2, AKAP12, JAG2, SLFN5, TSPAN18, RBMS2, MCF2L, SEPTIN10, ADIRF, FKBP1A, DYNC1I2, RHOB, S100A16, SH3GLB1, LPAR6, INPP1, RAB11A, FLOT1, CLEC14A, FXYD6, ICAM2, C2CD4B, LMCD1, LRRC1, PCSK5, HLA-DRB5, GADD45A, ABI3, ARL4A, CCN2, ADGRG1, F2R, FOXC1, LDB2, GABRD, CPNE8, CEBPD, GFOD1, RNASE1, PDE2A, CAV1, KLF7, PKP4, MT1M, MYL6, KTN1, CD74, CALCRL, ARL15, F8, CNN3, TPD52L1, S1PR1, PPIC, TPM3, GSTO1, KRTCAP2, RASIP1, MBNL1, NRP2, EMP1, PML, HECW2, COL21A1, RGL1, LIMA1, PLEKHG1, JUNB, SELP, SMTN, PLPP1, TMEM255B, TAOK2, SWAP70, BCAM, CRIP2, RALB, RASAL2, SRP14, NCOA3, TGFBR2, KLF10, LEPR, TIMP3, NHERF2, ITM2A, ISG15, ESM1, TAP1, IRF2BP2, FAM171A1, NKTR, FGD5, GIMAP7, DPYSL2, EMCN, BAZ2B, LRRC32, HLA-DMA, CTTNBP2NL, TANC1, TMEM50A, ANKRD11, NECTIN2, RCAN1, ITGB4, FGFR1, C1orf54, THBD, FLT4, CARHSP1, FYN, RUNX1T1, SLC2A3, TRIOBP, ADM5, RBM17, SGK1, CALD1, GNAI2, ACACB, TNFRSF10D, MYH9, SCARF1, NFE2L1, LRRFIP1, POSTN, H4C3, GUK1, SLC35G2, PLPP3, TNFAIP1, CFDP1, SPRY4, TSPAN4, YWHAH, GRB10, CTNNAL1, LIFR, FLT1, CD63, DOCK6, PRMT1, HPCAL1, SHE, HOXB7, MYL12A, EGFL7

Column: 41416_2024_2761_MOESM2_ESM.docx-10-Table_S7_Univariate_Cox_regression_analysis_of_54_RAEC-related_genes_in_TCGA-PRAD
Genes (54): HECW2, PLVAP, GABRD, ACKR1, HLF, FBLN5, FLT1, CDH13, CALCRL, CCL23, TIPE1, CAVIN2, AFAP1L1, APLNR, RBP5, EDNRB, TMTC1, RND1, GNG11, DYSF, FSCN1, S100A16, TM4SF18, SPRY4, PDGFD, LEPR, BTNL9, TMEM255B, LMCD1, RFLNB, CCL14, FAM107A, FBLN2, CCN2, EXOC3L2, FMO2, DOCK6, SELP, GPM6A, KDR, TMEM204, LAYN, PIEZO2, TGFBR3, POSTN, COL15A1, FLT4, GJA1, KLHL5, ESM1, CLDN5, CA2, PLAT, IL33
